Paper: PMC13747057
Source: Rummagene, which extracts columns of genes from supplementary tables. Genes are given as human symbols even where the study used another organism, and not in the table's order.

Column: v1.xml-Table_4-Target_gene
Genes (10): ABCC3, ACTB, AQP1, CD24, CDH1, CLDN10, MKI67, PCBD1, SCNN1A, SLC41A3
